Source: Rummagene, which extracts columns of genes from supplementary tables. Genes are given as human symbols even where the study used another organism, and not in the table's order.

Genes (2374): AAGAB, AATF, ABCA13, ABCB5, ABCC5, ABCC9, ABCG8, ABHD12B, ABHD17B, ABHD2, ABHD8, ABL2, ABR, ACAD10, ACAD11, ACADVL, ACBD3, ACCS, ACCSL, ACER3, ACKR1, ACKR2, ACKR4, ACO2, ACOXL, ACTB, ACTG1, ACTN4, ACTRT3, ACVR1, ACVR1B, ACVR1C, ACVRL1, ACYP2, ADAM12, ADAM29, ADAM32, ADAM8, ADAMTS1, ADAMTS16, ADAMTS17, ADAMTS18, ADAMTS19, ADAMTS2, ADAMTS6, ADAMTS8, ADAP1, ADAP2, ADARB1, ADARB2, ADCY10, ADCY3, ADGB, ADGRA1, ADGRB1, ADGRB3, ADGRF5, ADGRG6, ADGRL2, ADGRL3, ADH1A, ADH1B, ADH4, ADH5, ADH6, ADORA3, ADPGK, ADPRM, ADRA1A, AFAP1, AFF3, AFG1L, AFM, AFMID, AFP, AGAP1, AGBL1, AGK, AGPAT4, AGTPBP1, AGXT2, AHCTF1, AHI1, AHNAK, AIDA, AIG1, AIMP2, AJAP1, AK9, AKAP13, AKAP19, AKNAD1, AKT3, ALDH1A3, ALDH2, ALDH8A1, ALG5, ALK, ALLC, ALOX12, ALX4, AMOTL2, AMPH, ANAPC1, ANAPC4, ANK2, ANKMY1, ANKRD13C, ANKRD18B, ANKRD29, ANKRD36C, ANKRD44, ANKRD61, ANO1, ANO10, ANO6, ANO8, ANTXR2, AP1B1, AP1G1, AP2A2, AP3S1, AP5B1, AP5Z1, APBB1IP, APC, APCDD1, APP, APTX, AQP3, ARB2A, ARFGEF2, ARFGEF3, ARG2, ARHGAP15, ARHGAP27, ARHGAP31, ARHGAP40, ARHGAP44, ARHGAP8, ARHGEF10, ARHGEF15, ARHGEF2, ARHGEF28, ARHGEF7, ARID1A, ARID1B, ARIH1, ARK2C, ARL14EP, ARL17A, ARL17B, ARL6IP6, ARL8B, ARMC1, ARMC12, ARMC9, ARPC1A, ARPC1B, ART3, AS3MT, ASB15, ASB18, ASB3, ASH1L, ASPH, ASPSCR1, ASTN1, ASTN2, ASXL2, ATAD5, ATF1, ATF7IP, ATG101, ATG12, ATG16L1, ATG3, ATG4B, ATG4C, ATP10B, ATP11A, ATP23, ATP2A3, ATP2B2, ATP5MC1, ATP5MF, ATP5MF-PTCD1, ATP5MK, ATP5PB, ATP5PF, ATP6V1H, ATP8B1, ATXN2, ATXN7, ATXN7L1, AURKC, AUTS2, AVIL, AVL9, AXL, B3GAT1, B3GAT3, B4GALT5, BACC1, BACE1, BACH2, BAG3, BAIAP2, BAIAP2L2, BANK1, BANP, BASP1, BATF, BCCIP, BCKDK, BCL2, BCL2L1, BCL2L14, BCL6B, BCL7C, BCO2, BCS1L, BEND4, BICRA, BICRAL, BIK, BIN2, BIN3, BIRC6, BLM, BLOC1S2, BLZF1, BMAL2, BMI1, BMP1, BMP2, BMP6, BNC1, BNIP3L, BOD1L1, BOK, BORCS7, BORCS8, BORCS8-MEF2B, BPI, BPIFC, BPTF, BRAF, BRIX1, BROX, BTBD1, BTBD3, BTLA, BUD31, C10orf88, C11orf42, C11orf87, C12orf60, C12orf71, C14orf39, C16orf95, C1QTNF7, C1orf162, C1orf167, C1orf216, C1orf87, C20orf141, C22orf23, C22orf31, C3orf49, C5, C6orf118, C8orf34, C8orf58, C9, CA10, CA5A, CAB39L, CABLES1, CABP5, CABYR, CACNA1A, CACNA2D1, CACNA2D2, CACNA2D3, CACNB4, CACNG1, CACNG4, CACUL1, CADM2, CADM3, CADPS, CADPS2, CALU, CALY, CAMK1D, CAMK2A, CAMK4, CAMSAP1, CAMTA1, CAPN10, CAPN11, CAPN12, CAPN3, CAPNS2, CAPS2, CAPZA2, CARHSP1, CARMIL3, CARNMT1, CASC3, CASP7, CASZ1, CATSPER1, CATSPER4, CATSPERD, CAV3, CC2D2A, CCAR2, CCDC126, CCDC13, CCDC148, CCDC152, CCDC157, CCDC166, CCDC171, CCDC178, CCDC18, CCDC181, CCDC25, CCDC28A, CCDC3, CCDC30, CCDC38, CCDC40, CCDC57, CCDC59, CCDC62, CCDC63, CCDC80, CCDC83, CCDC85C, CCDC88A, CCKAR, CCL17, CCL5, CCM2L, CCNK, CCSER1, CCT6A, CD151, CD180, CD53, CD80, CD82, CD8A, CD96, CDC123, CDC42EP4, CDH13, CDH18, CDH2, CDH22, CDH7, CDHR4, CDIN1, CDK12, CDK13, CDK14, CDK6, CDKAL1, CDKL4, CDKN1A, CDKN1C, CDO1, CEACAM21, CELA1, CELF4, CENPO, CEP120, CEP162, CEP78, CERK, CERS3, CFAP144, CFAP161, CFAP20DC, CFAP276, CFAP299, CFAP300, CFAP54, CFAP58, CFAP69, CFAP90, CFAP92, CGN, CHCHD2, CHCHD3, CHCHD5, CHCHD6, CHD6, CHD7, CHI3L2, CHID1, CHL1, CHLSN, CHMP3, CHMP7, CHST4, CHST9, CHSY3, CHTF18, CIAPIN1, CIB4, CIMAP2, CIMIP2C, CLCA1, CLCC1, CLCN6, CLCN7, CLDN1, CLDN12, CLDN16, CLEC12A, CLEC12B, CLEC1B, CLGN, CLIC5, CLNK, CLPB, CLSPN, CLTA, CLUL1, CLVS1, CMIP, CMPK1, CMSS1, CMTM7, CNBD1, CNGB3, CNIH2, CNKSR1, CNKSR3, CNMD, CNNM2, CNOT10, CNOT2, CNOT9, CNTD1, CNTLN, CNTN1, CNTN4, CNTNAP2, CNTNAP4, CNTNAP5, COA3, COBL, COBLL1, COL11A1, COL14A1, COL25A1, COL4A1, COL4A2, COL5A1, COL6A5, COL8A1, COLEC10, COLEC11, COLEC12, COMMD3, COMMD3-BMI1, COP1, COPB2, COQ6, COX19, COX7A2L, CPA3, CPAMD8, CPB1, CPE, CPEB1, CPEB2, CPED1, CPM, CPNE8, CPPED1, CPQ, CPSF4, CPXM2, CRACR2B, CRHR1, CRIPTO, CRISPLD1, CRLS1, CRX, CSAD, CSGALNACT1, CSKMT, CSMD1, CSMD2, CSNK1D, CSNK1G1, CSNK2A1, CSRNP2, CST9L, CTDSP1, CTF1, CTH, CTHRC1, CTNND2, CTTNBP2, CUBN, CUL1, CUL4A, CUX2, CWC27, CXCL1, CXCL11, CXXC5, CYBA, CYBC1, CYC1, CYCS, CYP17A1, CYP19A1, CYP1B1, CYP27A1, CYP2J2, CYP2S1, CYP39A1, CYP3A4, CYP3A43, CYP4A11, CYP4B1, CYP4X1, CYP4Z1, CYP7A1, CYRIA, CYRIB, CYYR1, D2HGDH, DAB1, DAB2IP, DAP3, DAPL1, DAZAP2, DBNL, DBX2, DCAF12, DCAF4L1, DCBLD1, DCC, DCDC1, DCDC2C, DCHS1, DCHS2, DCTPP1, DCUN1D4, DDA1, DDHD1, DDX1, DDX18, DEAF1, DEFB119, DENND1A, DENND2B, DENND2D, DENR, DEPTOR, DGKB, DGKD, DGKI, DHCR24, DHODH, DHRS4, DHRS4L2, DHTKD1, DHX32, DHX38, DHX57, DIP2B, DIP2C, DISC1, DISP3, DKK2, DKK3, DLC1, DLEU7, DLG2, DLG4, DLGAP1, DLGAP2, DLGAP3, DNAAF5, DNAH11, DNAH14, DNAH17, DNAH2, DNAJA1, DNAJC13, DNAJC21, DNAJC27, DNHD1, DNMT3A, DOCK3, DOCK4, DPP10, DPY30, DPYS, DPYSL2, DR1, DRAM1, DRD4, DTNB, DUSP10, DUSP15, DUSP4, DYNC1I1, DYNC2H1, DYNC2I1, DYNLL2, DYNLT2B, DYRK1A, DYRK1B, EBF2, EBF4, EBNA1BP2, EBPL, ECHS1, ECI1, EDEM1, EEF1G, EEFSEC, EEIG2, EFCAB13, EFCC1, EFNA5, EFNB2, EFR3B, EGFLAM, EHBP1, EHD2, EIF2AK1, EIF2AK3, EIF2B4, EIF3K, EIF4E, ELAPOR1, ELMOD2, ELSPBP1, EMCN, EMID1, EMILIN3, EML3, EMP3, ENKUR, ENOPH1, ENPP2, ENTPD4, ENTPD5, EP300, EPB41, EPB41L2, EPB41L4A, EPB41L4B, EPG5, EPHA6, EPM2A, EQTN, ERBB2, ERBB4, ERCC6, ERCC6L2, ERICH1, ERLEC1, ERO1A, ERP27, ERP29, ESM1, ESR1, ESYT2, EVI5, EWSR1, EXOC2, EXOC4, EXOC6B, EXOSC10, EXT2, EYA2, EYA4, EYS, EZH2, F2RL3, F5, FA2H, FABP6, FAM110B, FAM110D, FAM117A, FAM133B, FAM135A, FAM13C, FAM161B, FAM163A, FAM169A, FAM177B, FAM186A, FAM20B, FAM20C, FAM219A, FAM221A, FAM234B, FANK1, FARP2, FARS2, FASTKD1, FASTKD3, FBL, FBLN1, FBLN7, FBN2, FBXL17, FBXL19, FBXL20, FBXL22, FBXL4, FBXL5, FBXO11, FBXO31, FBXO32, FBXW8, FCHO1, FCHO2, FCN1, FER, FERMT1, FERMT2, FERRY3, FGD6, FGF1, FGF12, FGF14, FGF18, FGF5, FGF6, FGFR1OP2, FGGY, FHIP2B, FHIT, FHOD3, FILIP1L, FIRRM, FIZ1, FKBP5, FKRP, FLI1, FLT3LG, FMNL2, FNDC1, FNDC3A, FOXA1, FOXD1, FOXJ3, FOXK1, FOXK2, FOXN2, FOXP1, FOXP2, FREM2, FRMD3, FRMD4A, FRMD4B, FRMD6, FRMD8, FSHR, FTO, FUOM, FYB1, FZD1, FZD4, GAA, GABPA, GABRG1, GABRG3, GAL3ST2, GALM, GALNT17, GALNT18, GALNT2, GALNT4, GALNTL5, GANAB, GANC, GAPVD1, GARIN1B, GARRE1, GAS2, GAS2L2, GAS7, GASK1A, GATAD2A, GBX2, GCKR, GCSAML, GDPD3, GET4, GFM1, GFRAL, GGTLC1, GHR, GJA4, GKAP1, GLB1L, GLCCI1, GLDC, GLIPR1L1, GMNC, GMNN, GNAI2, GNE, GNG12, GNG13, GNG4, GNPAT, GNRH2, GOLGA1, GOLIM4, GOLT1B, GON4L, GOPC, GORASP2, GPATCH2, GPATCH3, GPC6, GPER1, GPI, GPM6A, GPN2, GPR146, GPR157, GPR158, GPR26, GPR31, GPR35, GPR39, GPR75, GPR75-ASB3, GPRC5A, GPRIN3, GPT2, GRID1, GRIN2A, GRIN2B, GRIP1, GRM6, GRP, GSDMD, GSG1, GSG1L, GSTM5, GSTO2, GTF2I, GTF2IRD1, GUCA1C, GUCY1A1, GUCY2C, GULP1, GYS2, H2AC15, H2BC15, H4C11, H4C12, HACD2, HACD3, HAUS8, HAVCR1, HBE1, HBG2, HBS1L, HCAR1, HCN4, HCRTR2, HDAC4, HDDC2, HDGFL3, HDIP1, HDLBP, HEATR9, HECTD4, HELZ, HEPACAM2, HERC1, HEXD, HGF, HGS, HHATL, HHLA1, HIBCH, HIGD1A, HIGD1C, HIVEP1, HIVEP2, HIVEP3, HJURP, HKDC1, HLF, HMBOX1, HMG20A, HMGA2, HMMR, HNF4A, HNRNPC, HNRNPDL, HNRNPK, HOMER2, HOOK1, HORMAD2, HOXC4, HP, HPR, HR, HRG, HRH4, HRK, HS3ST1, HS3ST3A1, HS6ST3, HSD11B1L, HSD17B12, HSD3B7, HSPA2, HSPA5, HSPBAP1, HSPG2, HTR3C, HYAL1, HYAL2, HYAL3, HYAL4, IAPP, ICE1, IDNK, IER5, IFRD2, IFT122, IFT43, IFT52, IFT80, IGF1, IGF1R, IGF2, IGF2BP3, IGF2R, IGFBP6, IKZF2, IKZF3, IL16, IL17C, IL18, IL1R2, IL1RN, IMMP2L, IMPA2, IMPACT, IMPG1, INA, ING3, ING5, INPP1, INPP5A, INPP5F, INS, INS-IGF2, INTS10, INTS13, INTS5, INTS9, IP6K1, IPCEF1, IQCJ, IQCJ-SCHIP1, IQCK, IQGAP2, IRAK3, IRX5, ITFG1, ITGA1, ITGAL, ITGB3, ITGB6, ITGB7, ITGB8, ITIH4, ITPKA, ITPKB, ITPRIP, IVL, IZUMO3, JAM2, JARID2, JPH3, KANK4, KANSL1, KAT5, KAT7, KAT8, KATNAL2, KCNA2, KCNB2, KCNC2, KCND2, KCNH5, KCNIP1, KCNIP4, KCNJ15, KCNN1, KCNN3, KCNQ1, KCNQ3, KCNQ5, KCTD1, KCTD20, KCTD21, KCTD3, KDM4C, KDM6B, KHDC4, KHDRBS1, KIAA0825, KIAA1217, KIAA1614, KIAA1671, KIAA1755, KIF13B, KIF16B, KIF1A, KIF20B, KIF21A, KIF27, KIF3C, KIFAP3, KLC2, KLF12, KLHDC4, KLHDC8A, KLHL2, KLHL23, KLHL24, KLHL28, KLHL29, KLHL40, KLHL7, KNG1, KPNA3, KPNA4, KPNA6, KPNB1, KRABD1, KREMEN1, KRT13, KRT32, KRT35, KRT36, KRT37, KRT38, KRT6B, KRT6C, KRT7, KRT76, KRT8, KRT81, KRT83, KRT86, KSR2, KYNU, L3MBTL2, LAMA2, LAMA3, LAMB1, LAMB3, LAMB4, LAMC2, LAMP5, LARGE1, LARP4, LARS2, LBH, LDAH, LDB2, LDB3, LDLRAD2, LEMD1, LETMD1, LEUTX, LGSN, LHX1, LHX2, LIFR, LIMCH1, LIMD1, LIN9, LINS1, LITAF, LMBRD2, LMNA, LMNTD1, LMOD2, LMTK2, LMX1B, LNPK, LONP1, LONRF1, LOXHD1, LOXL2, LPAR3, LPCAT1, LPCAT2, LPIN3, LPL, LPP, LRCH1, LRIT3, LRP12, LRP1B, LRP6, LRRC18, LRRC2, LRRC34, LRRC37A, LRRC37A2, LRRC41, LRRC4C, LRRC63, LRRC7, LRRFIP1, LRRIQ1, LRRK2, LRRN2, LRRN4, LRRN4CL, LRSAM1, LSAMP, LSMEM2, LTBP1, LTBP2, LTF, LTK, LUZP2, LXN, LY6D, LY96, LYNX1, LYPD2, LYPD6, LYPD6B, LYPLA1, LYZL4, LYZL6, LZIC, MACROD2, MAD1L1, MAD2L1BP, MAF1, MAFG, MAL2, MAP1LC3B, MAP2, MAP3K20, MAP4K1, MAP4K4, MAPK3, MAPKAP1, MAPKAPK5, MAPT, MARCHF1, MAST4, MBIP, MBOAT2, MCF2L, MCM2, MCM8, MCPH1, MCTP1, MCUB, MDGA2, MDM2, MECR, MED13L, MED21, MED26, MEF2B, MEF2C, MEGF10, MEIS1, MEIS2, MEIS3, MEMO1, MEOX1, MERTK, MET, METAP1, METAP2, METTL25, MEX3B, MEX3C, MFAP3L, MFSD1, MGAM, MGAT4A, MGAT4C, MGLL, MIA3, MICAL2, MICALL1, MICALL2, MICOS13, MIPOL1, MIS18A, MIS18BP1, MITF, MKNK1, MLF1, MLYCD, MMD2, MMP16, MMP28, MMRN1, MNAT1, MND1, MOB3C, MORC1, MOXD1, MPLKIP, MPP4, MPPED2, MR1, MRAP, MROH9, MRPL12, MRPL23, MRPL34, MRPS17, MRPS18A, MRPS22, MRPS26, MRPS5, MSH6, MSL1, MSR1, MSRB3, MSTO1, MT2A, MT3, MTA2, MTA3, MTERF1, MTERF4, MTF2, MTFP1, MTFR1, MTG1, MTHFR, MTHFS, MTMR7, MTOR, MTPN, MTRR, MTUS2, MUC17, MUSTN1, MVD, MYADML2, MYBL2, MYEOV, MYH10, MYL2, MYLK, MYLK3, MYNN, MYO16, MYO3A, MYO3B, MYO5B, MYO9B, MYRIP, NAA25, NALF1, NAPG, NARF, NAT14, NAV2, NAV3, NBAS, NCALD, NCAM1, NCAM2, NCAN, NCKAP5, NCOA1, NCOA3, NCOA5, NCOR2, NDEL1, NDRG1, NDST1, NDST3, NDUFA10, NDUFA12, NDUFA9, NDUFB2, NDUFC2, NDUFC2-KCTD14, NDUFV3, NEBL, NECAB2, NECTIN3, NEDD1, NEK6, NEK7, NEO1, NEUROD2, NFIA, NHSL1, NIBAN1, NIN, NIPSNAP1, NIPSNAP2, NIT2, NKAIN2, NKAIN3, NKD1, NKX2-1, NKX2-6, NKX3-2, NLK, NLRC4, NLRP1, NLRP11, NLRP14, NLRP5, NLRP8, NMD3, NME7, NMNAT1, NMNAT2, NMNAT3, NOL4, NOL6, NOS1AP, NOTUM, NPAS1, NPC1, NPEPPS, NPHP3, NPM1, NPTX1, NPVF, NR0B2, NR2C1, NR2C2AP, NR2E1, NR2F1, NR6A1, NRAP, NRCAM, NREP, NRG3, NRN1, NRP2, NRXN3, NSF, NSMAF, NSUN4, NSUN6, NT5C2, NTM, NTN4, NTRK3, NUDC, NUDT18, NUGGC, NUP37, NUP50, NUP98, NUPR2, NWD2, NXNL2, NXPE4, NXPH2, OAZ2, OAZ3, OC90, OCA2, OCIAD1, OCM, ODAD1, OGFOD3, OLFM1, OLFM3, OLFML2A, OPCML, OPN4, OPRD1, OPRM1, OR10P1, OR11H4, OR2AP1, OR2G6, OR2L13, OR2M2, OR2M7, OR51I1, OR51I2, OR52E4, OR52E6, OR52E8, OR52K2, OR52W1, OR56A3, OR6B3, OR9A4, ORAI3, OSBP2, OSBPL1A, OSBPL3, OSBPL5, OSGIN1, OSMR, OSR2, OSTM1, OVGP1, OVOL1, P3H1, PACC1, PACRG, PACS1, PAK5, PALLD, PALM2AKAP2, PAOX, PAPPA2, PAPSS1, PARD3B, PARP1, PARP10, PARP11, PARP14, PARP8, PARPBP, PASK, PATJ, PAX9, PBK, PCARE, PCDH17, PCED1A, PCGF6, PCLO, PCNX2, PCNX3, PCYT1A, PDAP1, PDCD11, PDCD2L, PDE10A, PDE11A, PDE7A, PDE8B, PDE9A, PDGFA, PDLIM2, PDPN, PDRG1, PDSS1, PDXK, PDZD2, PDZK1IP1, PDZRN3, PEAK1, PEBP1, PEBP4, PELI1, PELO, PER1, PEX14, PGAP2, PGAP3, PGBD3, PGBD5, PGBDF, PGCKA1, PGS1, PHACTR2, PHF21A, PHF21B, PHF5A, PHKB, PHKG1, PHLDA2, PHLPP1, PHOX2A, PHRF1, PHYHIP, PHYHIPL, PI15, PI4K2B, PIAS2, PIBF1, PICALM, PICK1, PIEZO1, PIGV, PIK3R1, PIK3R3, PIP4K2A, PITPNB, PITPNC1, PIWIL1, PKD2L1, PKHD1, PKNOX1, PKNOX2, PKP4, PLA2G4C, PLA2G4D, PLA2G4F, PLA2R1, PLBD1, PLCB1, PLCB4, PLCD4, PLCE1, PLCG1, PLCH2, PLCL2, PLEC, PLEKHM1, PLPP4, PLSCR1, PLSCR4, PLXNA2, PLXNA4, PLXNC1, PLXND1, PMCH, PMFBP1, PNKD, PNPLA2, POC1B, POC1B-GALNT4, PODXL2, POFUT2, POLR1B, POLR2F, POLR2L, POLR3D, POP1, POSTN, POU2AF1, POU6F1, POU6F2, PPARA, PPARD, PPCS, PPIB, PPIC, PPIG, PPM1G, PPM1L, PPP1R12A, PPP1R14C, PPP1R1B, PPP1R7, PPP2R1A, PPP2R2A, PPP2R2B, PPP2R5A, PPP3CA, PPP3CC, PPP4R1, PPP6C, PRAP1, PRCP, PRDM11, PRDM16, PRDM5, PRDM8, PRELID2, PREX2, PRIMA1, PRKAR1B, PRKCE, PRKD2, PRKG1, PRKG2, PRKN, PRLR, PRMT8, PROSER2, PROX1, PRR16, PRR21, PRR23E, PRR5-ARHGAP8, PRRC2C, PRRX1, PRSS16, PRSS23, PRSS36, PRSS53, PRSS8, PRTFDC1, PSAT1, PSD3, PSMB7, PSME4, PSPH, PSTK, PSTPIP1, PTCD1, PTCH1, PTGER2, PTGR2, PTH2R, PTK2B, PTP4A1, PTP4A2, PTPN11, PTPRA, PTPRC, PTPRD, PTPRE, PTPRM, PTPRN2, PTPRQ, PTPRR, PTPRU, PTTG1, PTX4, PUF60, PUM2, PVALB, PWWP2A, PXDC1, PYCR1, PYGL, PYROXD1, QKI, QNG1, R3HCC1, RAB11FIP2, RAB17, RAB1B, RAB30, RAB31, RAB3C, RAB6B, RABEPK, RABGAP1, RAD1, RAD18, RAD51AP1, RAD51B, RAI14, RALBP1, RALGPS1, RALYL, RANGAP1, RAP1B, RAP2A, RAPGEF4, RAPGEFL1, RARB, RARRES1, RASGEF1B, RASGRF1, RASGRP3, RASL10B, RASSF1, RASSF6, RBBP8, RBFOX1, RBL1, RBM19, RBM20, RBM27, RBM6, RBMS1, RBP1, RC3H2, RCAN2, RCN1, RDH11, RDM1, RECQL, REDIC1, REEP3, RELA, RERG, RERGL, RFX4, RFXANK, RGL1, RGMB, RGS10, RGS6, RGS7, RHBDD3, RHOBTB1, RHOBTB2, RHOD, RHOG, RHOU, RHPN1, RIBC2, RIC8B, RICTOR, RIDA, RIMBP2, RIMKLA, RIMS2, RIPOR2, RIT2, RLBP1, RLN2, RMC1, RMDN2, RMI1, RMND5A, RNASEH1, RNASEH2C, RNASEK, RNF103-CHMP3, RNF135, RNF150, RNF2, RNF214, RNF215, RNF216, RNF217, RNF25, RNF7, RNGTT, RNLS, RNPS1, ROBO1, ROM1, ROR1, ROR2, RORA, RPAP1, RPAP2, RPEL1, RPH3A, RPL12, RPL13A, RPL36, RPL7L1, RPLP2, RPRM, RPS3A, RPS6KA2, RPTOR, RPUSD1, RRH, RRM2B, RSL1D1, RSPH9, RTCB, RTL6, RTP3, RUBCNL, RUNX1T1, RUNX2, RUSC2, RUVBL1, RXFP4, RXRA, RYK, RYR2, SAFB, SAFB2, SAMD12, SAP130, SART1, SAXO2, SC5D, SCAI, SCFD1, SCMH1, SCML4, SCN2A, SCN8A, SCN9A, SCO1, SCRIB, SCYL3, SDAD1, SDC2, SDCBP, SDCCAG8, SDHAF4, SDHD, SEC14L1, SEC14L2, SEC14L3, SEC14L6, SEC16B, SEC22C, SEC24D, SEC61A2, SELENOM, SELENOP, SELL, SELP, SEMA3A, SEMA3E, SEMA5B, SEPHS1, SERBP1, SERTM1, SESN3, SETBP1, SETD1A, SFMBT1, SFMBT2, SFN, SFRP1, SFTPC, SGCB, SGCD, SGCZ, SGK2, SH3D19, SH3GL3, SH3PXD2B, SH3RF2, SH3RF3, SH3TC1, SH3TC2, SHARPIN, SHISA9, SIGLEC15, SIK1, SIN3B, SIPA1, SIRAL2, SIX1, SIX4, SIX6, SKOR2, SLAIN2, SLC11A2, SLC14A1, SLC14A2, SLC16A3, SLC16A7, SLC16A8, SLC18B1, SLC19A2, SLC1A5, SLC20A1, SLC22A1, SLC22A15, SLC22A3, SLC24A4, SLC25A10, SLC25A13, SLC25A17, SLC25A21, SLC25A35, SLC25A37, SLC25A48, SLC26A8, SLC27A6, SLC2A13, SLC2A5, SLC30A4, SLC30A6, SLC30A9, SLC35A5, SLC35D3, SLC35D4, SLC35E3, SLC35G1, SLC38A6, SLC39A11, SLC49A4, SLC67A1, SLC6A3, SLC6A5, SLC6A6, SLC8A2, SLC9A8, SLCO1A2, SLFN5, SLU7, SMAD9, SMAGP, SMAP1, SMC1B, SMCP, SMIM12, SMIM7, SMKR1, SMLR1, SMTN, SNAP25, SNCA, SNCAIP, SNED1, SNN, SNRPF, SNRPN, SNTG2, SNX17, SNX2, SNX24, SNX29, SNX3, SORBS1, SORBS3, SORCS2, SORCS3, SOS1, SOX10, SP8, SPAG16, SPAG6, SPAM1, SPAST, SPATA16, SPATA18, SPATA2, SPATC1, SPEF2, SPIN1, SPMIP4, SPMIP7, SPPL2C, SPRN, SPRR2A, SPRR2B, SPRR2D, SPRR2E, SPRR2F, SPRYD3, SRSF11, SRSF4, SS18, SS18L2, SSC5D, ST18, ST20-MTHFS, ST6GAL1, ST6GALNAC3, ST7, ST8SIA5, STARD3, STARD4, STARD9, STAU1, STAU2, STC2, STEAP1B, STH, STIL, STIMATE, STIMATE-MUSTN1, STING1, STK10, STK16, STK3, STK31, STK32B, STK36, STK38, STK38L, STK4, STMN4, STPG2, STPG4, STRBP, STRN4, STX1B, STX2, STX4, STXBP5, STYK1, STYX, SUCLG1, SUDS3, SUGCT, SULF2, SULT1B1, SULT1E1, SUMF2, SUN1, SUN3, SUPT3H, SUPV3L1, SVOPL, SWT1, SYCP2, SYN3, SYNE1, SYNE3, SYNGR2, SYT1, SYT11, SYT12, SYT16, SYT8, SYT9, TAAR5, TAAR6, TAC4, TAF10, TAF15, TAF1B, TAF2, TAF5, TAF5L, TAFA5, TAMM41, TANC1, TANC2, TAOK1, TAOK3, TBC1D15, TBC1D16, TBC1D22A, TBC1D30, TBC1D31, TBCA, TBKBP1, TBX15, TBX18, TBX5, TBXT, TCF20, TCF21, TCF4, TCF7L2, TDRKH, TDRP, TEAD1, TEAD4, TEF, TEFM, TEKT5, TENM2, TENM3, TENM4, TENT5C, TERF2IP, TESC, TET3, TEX12, TEX29, TFCP2, TFDP1, TFEB, TFF2, TGFB2, TGFB3, TH, THAP4, THNSL1, THOC5, THOC7, THRB, THRSP, TIAL1, TIGAR, TIMD4, TIMM10B, TIMMDC1, TIMP2, TJP1, TK1, TLE4, TLK1, TM6SF1, TM7SF3, TM9SF3, TMBIM1, TMC2, TMCO1, TMCO5A, TMED5, TMEM116, TMEM130, TMEM132E, TMEM135, TMEM143, TMEM144, TMEM154, TMEM161B, TMEM192, TMEM200B, TMEM220, TMEM237, TMEM239, TMEM33, TMEM38A, TMEM39B, TMEM45B, TMEM68, TMEM87A, TMEM87B, TMIGD1, TMT1A, TMX4, TNFAIP6, TNFRSF10A, TNFRSF10B, TNFRSF10D, TNFRSF17, TNFRSF1B, TNFSF13B, TNPO1, TNR, TNS3, TOB2, TOGARAM1, TOGARAM2, TOLLIP, TOP1, TOP1MT, TOX2, TOX3, TP53I11, TPO, TPP1, TPRA1, TPRX1, TPTE2, TPX2, TRABD2B, TRDN, TRERF1, TRIM2, TRIM24, TRIM35, TRIM4, TRIM5, TRIM59, TRIM61, TRIM67, TRIM69, TRIML2, TRIP4, TRMT1L, TRMT5, TRPA1, TRPC4, TRPM3, TRPM5, TRPM8, TRRAP, TSFM, TSPAN18, TSPAN3, TSPAN9, TTBK1, TTC22, TTC23L, TTC27, TTC28, TTC32, TTC38, TTC39C, TTC6, TTL, TTLL12, TTLL4, TTLL5, TTLL9, TUBA4A, TUBB8, TUBGCP2, TUBGCP3, TUFT1, TUSC2, TUSC3, TUT1, TWIST2, TXN, TXNDC11, TXNDC16, TXNL4B, TYMS, U2AF1, UBA2, UBA5, UBAP2, UBASH3A, UBE2D2, UBE2E1, UBE2E2, UBE2G1, UBE2QL1, UBE2W, UBE4B, UBQLN1, UBQLN4, UBR5, UBXN1, UCK2, UCP1, UFM1, UGP2, UGT2A1, UGT2A2, UGT2B28, UGT2B7, UGT3A1, UGT3A2, UMAD1, UMODL1, UNC13A, UNC13C, UPK1B, UPK3B, UPP2, UQCC3, UQCRH, URB1, UROS, USH2A, USP12, USP3, USP37, USP44, USP47, USP48, USP7, UTRN, VASH2, VAT1L, VEGFA, VEGFC, VEZT, VIL1, VIPR1, VIPR2, VKORC1, VN1R2, VN1R4, VNN2, VPS13B, VPS13C, VPS16, VPS37B, VPS39, VPS41, VPS50, VPS54, VTA1, VTI1B, VWA8, VWC2, VWC2L, WAPL, WASHC3, WBP1L, WDFY4, WDPCP, WDR25, WDR35, WDR37, WDR4, WDR41, WDR45B, WDR47, WDR5, WDR77, WHAMM, WIPI2, WLS, WNK4, WNT3, WNT7B, WSCD1, WWC1, WWOX, XKR4, XPNPEP3, XPO5, XRN2, YAP1, YES1, YIF1A, YIPF4, YPEL3, YY1AP1, ZBTB1, ZBTB20, ZBTB25, ZBTB43, ZBTB6, ZBTB7C, ZC3H3, ZC3H6, ZC3H7B, ZC3H8, ZCCHC14, ZCCHC4, ZCCHC9, ZDBF2, ZDHHC18, ZFAT, ZFHX3, ZFHX4, ZFPM2, ZFYVE26, ZHX3, ZKSCAN5, ZMYM1, ZMYND11, ZNF112, ZNF114, ZNF124, ZNF142, ZNF19, ZNF214, ZNF264, ZNF354B, ZNF365, ZNF366, ZNF383, ZNF385D, ZNF394, ZNF410, ZNF420, ZNF431, ZNF48, ZNF486, ZNF488, ZNF511, ZNF513, ZNF521, ZNF525, ZNF536, ZNF568, ZNF579, ZNF583, ZNF585A, ZNF593, ZNF608, ZNF609, ZNF623, ZNF628, ZNF646, ZNF662, ZNF667, ZNF668, ZNF670, ZNF707, ZNF713, ZNF714, ZNF740, ZNF765, ZNF771, ZNF789, ZNF79, ZNF804A, ZNF829, ZNRF3, ZPBP, ZPBP2, ZXDC, ZZEF1
Column: pgen.1010147.s006.xlsx-Gene_Prioritization_by_FUMA-Unnamed_1

Genes (393): ABCD4, ADAMTS18, ADAMTSL4, ADAR, AFAP1, AFF3, ALDH1L1, ALDH2, ALDH7A1, ALDH8A1, AMIGO1, AMPH, ANKRD13D, ANKRD2, ANKRD33, ANXA9, API5, APOL4, ARAP1, ARFGAP3, ARHGAP32, ARHGEF1, ARL17A, ASNSD1, ATG16L1, ATP5MC2, ATXN1, AUTS2, AVPI1, B3GAT3, B4GALNT1, BACE2, BBOF1, BBS1, BIRC5, BORCS7, BRINP2, BRMS1, BTBD17, C11orf42, C1GALT1, C1GALT1C1L, CACNA2D2, CALHM2, CALU, CAPN8, CAPRIN2, CASD1, CASP7, CASZ1, CATSPER1, CCDC134, CCDC92, CCNB1IP1, CCT3, CDAN1, CDC14B, CDC7, CDCA5, CDCA7L, CEACAM21, CEACAM4, CEBPZOS, CENPC, CEP295NL, CFAP100, CFAP69, CHDH, CHPT1, CHRFAM7A, CHRNA2, CIDEA, CLHC1, CNGA4, CNKSR3, CNPY4, CNTNAP2, COA6, COBLL1, COL24A1, COL3A1, COL6A1, CREB3L4, CREG1, CSMD2, CTNNAL1, CTSB, CUZD1, CYP2J2, CYP4V2, DCST1, DCST2, DHODH, DHX57, DKK3, DNAJB11, DNASE2, DPP10, DUSP10, DYRK1A, EBPL, EEF1G, EGR2, EHD1, EHD4, ELMO3, EML3, ENC1, ENTPD5, EPG5, EPHX2, EPO, ESPNL, ESRRB, ETFDH, ETV3L, EXOSC10, EXOSC3, EYA2, FAM149A, FAM227B, FAM234B, FAM3B, FAM86B2, FAM89A, FANK1, FAS, FCAR, FCRL6, FEN1, FHOD3, FIBIN, FLG, FLG2, FLVCR1, FOXO6, FTCD, GALNT6, GALNTL6, GARIN1B, GAS2, GASK1B, GCC2, GCDH, GCFC2, GDPD3, GFM2, GNA13, GNMT, GNPTAB, GOLGA8H, GOLGA8M, GPAM, GPHA2, GPR142, GPR161, GRB10, GRIA2, GRID1, GSTM1, GSTM2, GSTO1, GTF2A1L, GTSF1, H3-3A, HAS1, HAX1, HES6, HEXB, ICOSLG, IRS1, ITPKC, KAT2A, KCNA2, KCNB2, KCNJ10, KCNK3, KGD4, KIAA1755, KIF25, KLHDC8A, KLHL9, KLKB1, KNG1, KRTAP5-8, KRTCAP3, LAMTOR3, LAMTOR5, LASP1NB, LBHD1, LEFTY1, LGSN, LIMCH1, LIN52, LINGO4, LNPK, LONP1, LRRN4CL, LSM8, LTBP4, LYPD6, LYPD6B, LYRM2, MAPK3, MAPRE3, MBOAT7, MEI1, MFN2, MGLL, MILR1, MITD1, MKRN2, MPC2, MPPE1, MSMO1, MSRB2, MST1, MYO18A, MYOM2, NAB1, NAGA, NAGK, NAPG, NARS2, NAXD, NDST1, NEUROD6, NLRP14, NOAZFP, NPIPB13, NQO2, NRIP1, NSA2, NSF, NT5C2, NUPR2, NUSAP1, NUTM2E, OCA2, ODF2L, OIP5, OR11H4, ORC3, ORMDL1, OVOL1, PACC1, PACS1, PADI1, PALLD, PARP2, PARPBP, PCYOX1, PDCD11, PDE2A, PDP2, PHACTR4, PICK1, PKD2L1, PLCG1, PLPP5, PLSCR4, PNMA2, PNMT, POC1B, POLE4, PON1, PRSS16, PRSS56, PSMG2, PSPH, PSRC1, PVRIG, RAB3GAP2, RALGAPB, RAPGEFL1, RBM6, RCE1, RCOR3, REEP3, RFC4, RGS9, RHOD, RIOK3, RMC1, RMP64, RNASEH2C, RNF123, ROM1, RORC, RPL7L1, RPS24, RPS9, RRP15, RTBDN, RXFP4, S100A13, SCAI, SCGB1D2, SCN1A, SDHAF4, SEC16B, SEMA4G, SETD9, SETDB2, SFI1, SGCD, SGK2, SH3RF3, SIGLEC14, SLC14A1, SLC14A2, SLC17A6, SLC25A24, SLC29A1, SLC30A9, SLC36A1, SLC38A9, SLC40A1, SLC6A7, SLITRK6, SLX1B, SMG5, SNAPIN, SNORC, SNX17, SNX32, SP1, SPEF2, SPPL2C, SRPRB, ST6GAL2, ST8SIA1, STAG3, STARD10, STXBP3, STYX, SULT1A2, SULT1C4, SUMF2, SVIP, TAGLN3, TAOK2, TBX6, TFEB, TMC6, TMED3, TMED5, TMEM128, TMEM33, TMEM8B, TMTC1, TOM1L1, TOP6BL, TRIM35, TRIM69, TRIM72, TRIML2, TRIT1, TRPM3, TSGA10, TSPAN11, TTC38, TTLL1, TXNL4B, UBQLNL, UFSP1, USP44, USP47, USP8, VMA12, VTA1, VWDE, WDR75, WIPF2, WNT3, ZAP70, ZBTB21, ZDHHC11, ZDHHC11B, ZDHHC24, ZMYM1, ZNF320, ZNF347, ZNF410, ZNF420, ZNF528, ZNF568, ZNF646, ZNF665, ZNF667, ZNF880, ZNHIT6, ZXDC
Column: pgen.1010147.s010.xlsx-S7_Table-S7_Table_Cross-brain_tissue_eGenes_regulated_by_sex-heterogeneous_Pr-eQTL_SNPs
Caption: ORA on the set of eGenes regulated by sex-het Pr-eQTL SNPs across brain tissues (**S7 Table**)  Cross-brain tissue eGenes regulated by sex-heterogeneous Pr-eQTL SNPs.(XLSX)  Click here for additional data file

Paper: PMC9070888 (part 3 of 4)
